Source: Rummagene, which extracts columns of genes from supplementary tables. Genes are given as human symbols even where the study used another organism, and not in the table's order.

Genes (18): CCL17, CHI3L1, CRP, CSF2, CXCL8, ELANE, HMGB1, ICAM1, IL10, IL17A, IL5, IL6, MMP9, MPO, PRTN3, S100A12, S100A8, S100A9
Column: mmc1.pdf-2-Unnamed_0

Genes (19): AGER, CCL17, CHI3L1, CRP, CSF2, CXCL8, ELANE, HMGB1, ICAM1, IL10, IL17A, IL5, IL6, MMP9, MPO, S100A12, S100A8, S100A9, SLPI
Column: mmc1.pdf-3-Unnamed_0

Genes (18): CCL17, CHI3L1, CRP, CSF2, CXCL8, ELANE, HMGB1, ICAM1, IL17A, IL5, IL6, MMP9, MPO, PRTN3, S100A12, S100A8, S100A9, SLPI
Column: mmc1.pdf-8-Unnamed_0

Genes (19): CCL17, CHI3L1, CRP, CSF2, CXCL8, ELANE, HMGB1, ICAM1, IL10, IL17A, IL5, IL6, MMP9, MPO, PRTN3, S100A12, S100A8, S100A9, SLPI
Column: mmc1.pdf-9-Unnamed_0

Paper: PMC10879674
